Paper: PMC9555685
Gene lists read by software from the paper's tables and supplementary files (Rummagene). Names were converted to human gene symbols, whatever the organism studied; row order is not kept.

Column: 41467_2022_33706_MOESM6_ESM.xlsx-Figure_5d-Unnamed_9; 41467_2022_33706_MOESM6_ESM.xlsx-Figure_5g-Unnamed_9
Genes (6): ABCC1, NR5A2, ABCC2, ABCB1, ABCG1, ABCC3
